Paper: PMC7835661
Source: Rummagene, which extracts columns of genes from supplementary tables. Genes are given as human symbols even where the study used another organism, and not in the table's order.

Column: Data_Sheet_1.docx-4-Atom_1
Caption: chemical structure of MaiA, high-resolution mass, and high-field NMR spectral analyses were carried out (**Supplementary Figures 1**)  Click here for additional data file
Genes (9): C12orf57, C2, C3, C5, C6, C9, H1-1, H1-3, SUPT20H

Column: Data_Sheet_1.docx-4-Atom_2
Caption: chemical structure of MaiA, high-resolution mass, and high-field NMR spectral analyses were carried out (**Supplementary Figures 1**)  Click here for additional data file
Genes (8): C12orf57, C3, C4A, C5, C6, C7, C9, SUPT20H

Column: Data_Sheet_1.docx-5-Atom_2
Caption: chemical structure of MaiA, high-resolution mass, and high-field NMR spectral analyses were carried out (**Supplementary Figures 1**)  Click here for additional data file
Genes (11): C12orf57, C2, C3, C4A, C5, C6, C7, C9, H1-1, H1-3, SUPT20H

Column: Data_Sheet_1.docx-5-Atom_4
Caption: chemical structure of MaiA, high-resolution mass, and high-field NMR spectral analyses were carried out (**Supplementary Figures 1**)  Click here for additional data file
Genes (5): C12orf57, C6, C7, C9, SUPT20H

Column: Data_Sheet_1.docx-6-A
Caption: chemical structure of MaiA, high-resolution mass, and high-field NMR spectral analyses were carried out (**Supplementary Figures 1**)  Click here for additional data file
Genes (10): C12orf57, C2, C3, C4A, C5, C6, C7, C9, PSMD1, SUPT20H

Column: Data_Sheet_1.docx-6-B; Data_Sheet_1.docx-6-D
Caption: chemical structure of MaiA, high-resolution mass, and high-field NMR spectral analyses were carried out (**Supplementary Figures 1**)  Click here for additional data file
Genes (9): C12orf57, C2, C3, C4A, C5, C6, C7, C9, PSMD1

Column: Data_Sheet_1.docx-6-C
Caption: chemical structure of MaiA, high-resolution mass, and high-field NMR spectral analyses were carried out (**Supplementary Figures 1**)  Click here for additional data file
Genes (8): C12orf57, C2, C3, C4A, C5, C6, C7, C9
